Gene lists read by software from the paper's tables and supplementary files (Rummagene). Names were converted to human gene symbols, whatever the organism studied; row order is not kept.

Genes (17): GAPDH, SOD1, GSR, HSPA1B, HSP90AA1, SLC15A1, SLC15A2, BIRC5, HIF1A, ABCG2, HMBS, SOD2, ABCB6, GPX1, HSPB1, FECH, ACTB
Column: ijms-21-03327.nxml--ID

Paper: PMC7247423
